Paper: PMC12186831
Gene lists read by software from the paper's tables and supplementary files (Rummagene). Names were converted to human gene symbols, whatever the organism studied; row order is not kept.

Column: iovs-66-6-64.nxml-Table-Human_Ortholog_Symbol
Genes (10): NT5DC1, SORL1, GNB4, CALCOCO1, ABHD17B, TRIM39, TMEM51, TAT, ATP8B1, THSD7A

Column: iovs-66-6-64_s004.xlsx-FinalSheet-Gene_Human
Genes (20): MT1X, MT1F, ATP8B1, MT1B, SORL1, CALCOCO1, GNB4, TAT, TRIM39, MT1A, TMEM51, MT1G, THSD7A, MT2A, MT1E, MT1M, MT1H, MT1HL1, ABHD17B, NT5DC1

Column: iovs-66-6-64_s004.xlsx-WithoutIncorrectsRemoved-Gene_Human
Genes (32): SORL1, MT1H, CALCOCO1, TMEM51, MT2A, MT1M, HIPK4, C9orf50, MT1E, ABHD17B, THSD7A, MT1HL1, DNMBP, TAT, IK, TEX2, TRIM39, NT5DC1, MT1G, MT1X, MT1A, ATP8B1, PTP4A1, OLFML2B, MT1B, AGBL1, APMAP, MT1F, PPFIBP2, CIB3, GNB4, TF

Column: iovs-66-6-64_s004.xlsx-Incorrects-Gene_Human
Genes (12): OLFML2B, IK, TEX2, APMAP, DNMBP, HIPK4, CIB3, PTP4A1, PPFIBP2, AGBL1, C9orf50, TF
